Paper: PMC9285647
Gene lists read by software from the paper's tables and supplementary files (Rummagene). Names were converted to human gene symbols, whatever the organism studied; row order is not kept.

Column: v1.xml-TABLE_1-Correlations_of_AD_biomarkers_in_lesional_skin_with_clinical_measures
Genes (24): IL17A, STAT3, IL9, FASLG, TLR1, IL20, IL13RA1, DGAT2, CXCL1, IL4R, AHR, IL19, IL17C, IL36G, PDE7B, IL17F, IL2RA, CXCL17, ICOS, IL7R, IFNGR2, GZMB, CXCR2, FFAR2

Column: v1.xml-TABLE_1-Unnamed_3
Genes (25): LCE2A, CD69, LCE1C, LCE1D, LCE5A, PDE4B, LCE2D, CD1A, LCE2B, SCEL, LCE1E, PSORS1C2, CDH11, ACER1, FLG2, FABP4, LCE2C, MMP12, ELOVL3, FLG, TGFB1, CDSN, ACOT2, ANXA9, IL34

Column: v1.xml-TABLE_1-Unnamed_6
Genes (13): FA2H, FABP7, PI3, CIITA, CDH19, FABP4, ELOVL3, MMP12, CD4, CLDN8, IL34, CDH11, PPARG

Column: v1.xml-TABLE_1-Unnamed_9
Genes (6): FADS2, SOAT1, SGPP1, CLDN1, IL36G, ORMDL3
